Source: Rummagene, which extracts columns of genes from supplementary tables. Genes are given as human symbols even where the study used another organism, and not in the table's order.

Genes (7): ELP4, ZNF443, USP30, USP31, FLRT2, DNAJC13, FBXO21
Column: main.nxml--Number_of_overlapping_sequences; mmc1.xlsx-SARS-CoV-2-gene_name
Caption: with our identified >20 nt segments of human transcripts The results are shown in **Table 6**  Distribution of potential viral sequences overlapping with those that potentially hybridize with the human transcriptome over 20 bases length. Each row in the table represents a sequences in SARS-CoV-2 that could hybridize with the human transcriptome. The first three columns contain the start, the length and the potential human target of the sequence, respectively. The remaining columns show the distribution of the number of potential internal pairings that overlap with the sequence5 basesDNAJC13ELP4FBXO21LOC105377468FLRT2USP31LOC105372614ZNF443USP30

Genes (139): EYA1, CUL9, TPK1, DCLRE1C, CDC42BPB, REEP3, PAIP2B, GOLGA4, PLCH1, TTLL1, RIMS1, PPIP5K2, ZBTB11, RAG2, JAKMIP2, ATRX, BCAP31, EYS, ECHDC3, FSD1L, ZAR1, ZNF155, NRCAM, TMEM232, SPDL1, ZNF594, RGS17, ZNF141, ZNF527, LINGO2, HIF3A, HELLS, SP3, SMC6, AKR7L, MAST2, CEP290, TBXAS1, MAP2K6, DAZ1, PUM2, HECTD2, FLRT2, ST6GALNAC3, FBXO21, AHR, KIN, ZNF365, CNTD1, B3GAT2, DNAJC13, PMFBP1, SNX2, XAF1, SMCO1, SEC63, HDHD2, PCNX4, KRT86, ZNF879, NFATC2, GNAO1, ZNF561, SHC3, GATA6, NUBPL, ARPIN, ZNF778, CBLN2, CYB5D1, ZNF443, BANK1, ELP4, PCNT, KCNIP4, ZNF221, FAT3, CAMK4, GPATCH2, NOL4L, ZPR1, ZNF571, CPZ, DAZ4, ATP8B2, ITGB1BP1, OR10A6, IFIT5, ADAM22, AKAP6, CCDC28A, CGN, NDUFS1, RAB27B, ZW10, ZNF479, OR6C6, PNMA6E, BEND6, ACSS3, ANO4, WAPL, KMT2C, USP30, CDH26, MMP16, RO60, VPS13C, SIX1, ZNF718, ITIH5, PRKACB, FAM204A, ZC3H14, C5orf15, ARHGEF33, GNL3L, SMARCA1, MCM5, DICER1, USP31, DDI2, F5, ZNF577, ZNF562, TLE4, TARS3, EPHA7, REV3L, FSTL4, DLG3, KAT7, GAD2, STEAP4, STOML1, NEO1, ERCC6L2, MEGF6, ZNF592
Column: mmc2.xlsx-SARS-CoV-2_reference-gene_name; mmc3.xlsx-SARS-CoV-2_reference-Targeted_genes
Caption: supplemental data - Table S2

Genes (138): ZNF562, CUL9, SIX1, BCAP31, GNAO1, ZNF778, PUM2, PCNT, RO60, ZBTB11, GATA6, ZNF221, BANK1, SPDL1, SP3, GPATCH2, SNAP25, FLRT2, JAKMIP2, RAB27B, TLE4, DAZ1, PNMA6E, CPZ, CNTD1, ZW10, MMP16, CBLN2, KCNIP4, WAPL, CAMK4, TARS3, PRKACB, ZNF443, OR10A6, AKR7L, NFATC2, ANO4, SNX2, ZNF718, PPIP5K2, ERCC6L2, USP30, MEGF6, GNL3L, CDH26, CCDC28A, SMCO1, TBXAS1, ITIH5, FSD1L, NUBPL, MAST2, FSTL4, PAIP2B, ECHDC3, RAG2, NEO1, ZAR1, STEAP4, TMEM232, ACSS3, TTLL1, KIF1B, XAF1, F5, FAM204A, STOML1, ZNF479, DAZ4, EYA1, EPHA7, ZNF577, VPS13C, SEC63, LINGO2, AKAP6, ZNF365, FAT3, CGN, ELP4, HECTD2, DDI2, KMT2C, NOL4L, ARPIN, BEND6, ZPR1, ATRX, IDH3A, KIN, PCNX4, DLG3, ZNF561, SMC6, ZNF141, ZNF155, REV3L, DNAJC13, AHR, CYB5D1, ZNF879, ST6GALNAC3, NDUFS1, IFIT5, ATP8B2, KAT7, MCM5, ZNF527, PMFBP1, NRCAM, MAP2K6, KRT86, TPK1, OR6C6, DICER1, ITGB1BP1, REEP3, ZNF594, DCLRE1C, ZC3H14, SMARCA1, SHC3, B3GAT2, USP31, EYS, C5orf15, GAD2, HIF3A, HDHD2, FBXO21, HELLS, PLCH1, RGS17, RIMS1, ZNF571, ADAM22, GOLGA4
Column: mmc2.xlsx-SARS-CoV-2_lineage_B_1_1_7-gene_name; mmc3.xlsx-SARS-CoV-2_lineage_B_1_1_7-Targeted_genes
Caption: supplemental data - Table S2

Genes (141): NEO1, CBLN2, JAKMIP2, GNL3L, PAIP2B, HIF3A, KMT2C, FGFBP3, EYA1, KAT7, GAD2, ZNF365, CDC42BPB, TARS3, KIN, HECTD2, BCAP31, FSTL4, SHC3, ZNF141, PPIP5K2, CAMK4, FBXO21, DAZ4, BEND6, GPATCH2, FAM204A, SP3, DAZ1, ZNF221, ZBTB11, CGN, ZNF527, ELP4, TMEM232, FAT3, TBXAS1, DDI2, ZNF718, B3GAT2, ADAM22, ERCC6L2, TTLL1, NUBPL, MAP2K6, RIMS1, KRT86, USP30, MCM5, NRCAM, ARHGEF33, DLG3, REEP3, UCHL5, USP31, FLRT2, EPHA7, DCLRE1C, DNAJC13, RAB27B, ZNF592, AKAP6, CCDC28A, ZPR1, ITGB1BP1, CPZ, ST6GALNAC3, PMFBP1, HDHD2, MAST2, KCNIP4, MMP16, SIX1, CYB5D1, MEGF6, CNTD1, RO60, OR10A6, ZNF571, C5orf15, OR6C6, PCNT, SEC63, VPS13C, ZNF479, ACSS3, PLCH1, ITIH5, TPK1, SNX2, ZNF562, STOML1, GNAO1, NOL4L, GOLGA4, PCNX4, NFATC2, ZNF443, STEAP4, IFIT5, SMC6, ZNF778, CUL9, XAF1, ATP8B2, ATRX, GATA6, ZC3H14, CEP290, ECHDC3, PUM2, ERG, ZNF594, WAPL, TLE4, DICER1, SPDL1, ZAR1, AKR7L, ZNF561, ZNF155, ZNF879, ZW10, RAG2, F5, PNMA6E, RGS17, REV3L, NDUFS1, SMARCA1, LINGO2, EYS, CDH26, AHR, SMCO1, ARPIN, ZNF577, PRKACB, BANK1, FSD1L, HELLS
Column: mmc2.xlsx-SARS-CoV-2_lineage_B_1_351-gene_name; mmc3.xlsx-SARS-CoV-2_lineage_B_1_351-Targeted_genes
Caption: supplemental data - Table S2

Genes (139): STOML1, EYA1, ST6GALNAC3, BCAP31, CBLN2, GATA6, ITIH5, ZNF561, KCNIP4, KIN, PNMA6E, TPK1, AKR7L, ZNF479, JAKMIP2, REV3L, ARHGEF33, ZNF527, PRKACB, ADAM22, SNX2, ZNF443, REEP3, PAIP2B, FSTL4, CDC42BPB, CPZ, MCM5, PLCH1, FAM204A, CYB5D1, USP30, MEGF6, FBXO21, FAT3, ATRX, RIMS1, B3GAT2, SMC6, IFIT5, ANO4, GOLGA4, GNAO1, EPHA7, ZNF141, USP31, ZNF594, RO60, KRT86, ZNF155, CGN, NRCAM, ZNF879, FLRT2, DAZ4, NFATC2, OR6C6, SP3, EYS, DAZ1, TMEM232, KAT7, SEC63, NEO1, ZNF718, BANK1, ZNF778, MMP16, TTLL1, ZAR1, PCNT, XAF1, MPP3, ZW10, HIF3A, ECHDC3, TBXAS1, PMFBP1, ZPR1, ITGB1BP1, ZNF571, ATP8B2, GAD2, RGS17, NOL4L, DLG3, MAP2K6, PUM2, F5, CAMK4, C5orf15, CCDC28A, GNL3L, AHR, DNAJC13, ZNF562, OR10A6, PPIP5K2, ACSS3, HECTD2, ERCC6L2, ZC3H14, SHC3, PCNX4, DICER1, ZNF577, SIX1, SMCO1, STEAP4, KMT2C, ZNF365, TLE4, NDUFS1, RAB27B, GPATCH2, CNTD1, ARPIN, WAPL, BEND6, LINGO2, FSD1L, MAST2, ELP4, NUBPL, HDHD2, VPS13C, DCLRE1C, ZNF221, RAG2, CEP290, HELLS, SMARCA1, TARS3, AKAP6, CDH26, CUL9, ZBTB11, DDI2, SPDL1
Column: mmc2.xlsx-SARS-CoV-2_lineage_P_2-gene_name; mmc3.xlsx-SARS-CoV-2_lineage_P_2-Targeted_genes
Caption: supplemental data - Table S2

Genes (130): STON2, ZNF384, ZNF592, EIF3I, SH3D19, SERPINB8, TSTD2, POU6F2, SHOX2, FLRT2, TARBP1, PCDH10, GALNT9, ISCA2, BMP2K, MMP17, FBXO22, GRM2, PRPF40A, SMIM13, DDI2, ATP8B2, TNRC18, KCNC2, MED7, DACH1, ILDR2, FXR1, CTSL, PRP4K, GALNT18, LMO1, PPRC1, TSPYL1, PCDH11Y, RPP14, ITGB4, ZNF718, YIPF6, NEB, CDC25A, AKAP6, HIF3A, SREK1IP1, ZBTB4, AHR, RIF1, IL1R2, UGDH, FGL1, ERC1, PMPCB, AFP, ZNF577, MYNN, NYNRIN, CNP, G3BP1, PCDH11X, WRN, TRDN, PLPPR5, S1PR1, CAMTA2, CFAP97, KAT6B, FAM13B, BTBD8, YARS2, ATP8B4, XRN1, GNAZ, NAP1L1, FHIT, NRG3, KCTD12, NFE2L1, UROS, SRRM2, ACVR1C, OPA1, FBP1, RRBP1, CAP2, H2AJ, ZMYM6, KCNMB1, KCNQ5, NAF1, TTN, RFC5, STX7, ABCG1, ISLR, NFATC2, GPR37L1, NDUFS1, IL21R, MEGF6, ZIM2, ARL6IP5, SCN9A, SPEN, LOC107987004, NCKAP1L, DYM, CIRSR, USP24, MYOM3, CYB5D1, STAT5A, EP300, RGS17, BAG5, UTP25, XKR6, PHIP, GPATCH2, SV2B, TARS3, TMEM63C, EPB41L2, KCNMA1, MAP2K6, SIAE, CCDC171, RO60, CNTN1, KANTR, PZP
Column: mmc2.xlsx-SARS-CoV-gene_name; mmc3.xlsx-SARS-CoV-Targeted_genes
Caption: supplemental data - Table S2

Genes (106): ITCH, TSGA13, COPS8, STIL, REL, ZNF77, NSL1, TXNDC16, ARHGEF17, SPRR2E, IP6K1, SPRR2A, CCDC30, ABCA8, PLCL1, GCFC2, SATB1, ZNF516, IFIT1B, DCP2, KMT2C, SERPINE2, AFF2, SP1, DMGDH, MSI1, CCDC88A, BAIAP2L2, NCOA3, STRN, FGF12, FLT3, REPS2, TAC1, MX2, SF3B1, DHX29, CTXN2, FRMPD2, SERINC5, IQGAP1, USPL1, CARF, KCTD3, FGF1, MEMO1, IFIT2, ZNF483, RHBDD1, LNX1, FN3KRP, FTO, SPRR2D, FOXK2, NCAM2, PKHD1L1, THBS3, CCNG2, ANO9, ERCC6L2, SH3GLB1, SETD9, CCDC141, ARL6IP5, CDC42, DDHD2, WDR59, RBMS3, TDRD10, KCNMA1, REG4, IGFL2, POLA1, ZNF780A, SRP14, HEATR5B, SPRR2B, L3HYPDH, ANKS6, PEX10, CAB39L, TRMT11, SPRR2F, ONECUT2, PTMA, STARD9, FREM1, OR10G3, FOXP2, MXD1, EFNA5, CEP63, PEX5L, HOXA3, NAGK, ZNF780B, ABCG4, ATAD5, ARIH1, PTPRM, CTH, C1orf116, ASIC2, ROCK2, EIF2A, GRIN2B
Column: mmc2.xlsx-MERS-CoV-gene_name; mmc3.xlsx-MERS-CoV-Targeted_genes
Caption: supplemental data - Table S2

Genes (127): HLCS, SIRT7, GGACT, SLC8A1, PLXNA4, C3orf85, UGT3A1, SPATA1, OR2D2, CDKL1, RASL12, SETD5, TLR2, NUBPL, ZNF841, DST, LMO1, ARIH1, TMTC3, ABI2, LHCGR, BDNF, PAQR3, PCID2, PAAF1, SLC4A5, PPP6R3, TEX2, KRTAP5-2, ZSCAN31, ZNF264, GLRA3, ANK2, UGT3A2, NKD1, KCNQ3, BRD10, CD163L1, NRXN3, CORO1C, USH1C, FAM13C, ADAMTS3, KLRG2, CFAP58, MBNL2, ATP9A, GCNT1, CLUL1, TCF4, CEP120, NKX2-3, RTL6, ZNF8, ANKRD18A, PELI1, INTS6, COPG2, COX11, RTP5, ALDH1B1, DCLRE1B, CDC16, ELAVL1, SIDT1, ADGRL3, CNOT10, EED, ZNF680, METTL6, TFB1M, TPT1, GSK3B, ZDBF2, DTNA, SMG7, PIK3R1, RND3, SIDT2, ST7L, RABIF, SLC6A2, TACC1, PCYOX1, KNDC1, CWH43, FMNL2, MPC1, TRMO, SRGAP1, GTF2I, ZNF207, AFG2A, TNIK, EMC2, CYP4V2, STEAP2, SEC63, CCDC122, FNIP2, NTMT2, GCNA, FAM114A1, TNR, MTMR9, PIF1, STIM2, GGTLC1, USP54, CCDC88A, TRPM2, BOD1L1, CFAP68, ANK3, KANTR, TMEM239, LHPP, MYO1D, CCDC25, MAP3K7, N4BP1, ZSCAN5A, UTS2, TMEM232, L1CAM, MBLAC1, RFK
Column: mmc2.xlsx-HCoV-229E-gene_name; mmc3.xlsx-HCoV-229E-Targeted_genes
Caption: supplemental data - Table S2

Genes (134): NEBL, PARP4, IGSF10, UHRF2, FEM1A, DCLK1, ZDHHC23, DNAJC10, ACTR3C, OR52I2, GRIA4, MINDY2, IKZF1, CATSPERT, TDRP, ZNF480, MFSD1, EFR3A, SMIM21, LPGAT1, SLCO1B3-SLCO1B7, PTP4A1, EDDM13, STXBP4, DENND5B, TTC29, SV2B, ENAH, IPPK, APAF1, NUTM2B, DSG1, LOC102724023, FSTL4, RTL3, HMGXB3, GATD3, PDE2A, ZNHIT6, SLC16A7, SOAT1, ATP10D, ZNF248, CTNND1, BACH2, PPM1D, FHOD3, NUTM2D, ERAP2, BTLA, BRD10, ZW10, MARCHF6, LRIG3, KREMEN1, TMC8, ARHGAP6, PCDH1, FRG1, MBD4, GIMAP1, EPB41, EPN1, AIMP1, ANKS1A, OSBPL8, CRYBG3, THAP10, SLC22A15, MME, PELP1, GCOM1, ESYT3, NUTM2A, ARL5B, SRRM2, ZNF792, LEKR1, PIAS2, ZNF567, SPATA6, TAAR2, MCPH1, MYZAP, C6, FRMPD4, LACTB, CDC14B, PDE4DIP, FAM120B, SPATA6L, IMPG1, SLC8A1, PGCKA1, ERBB4, VPS13B, WDFY3, SEC14L2, ARHGAP26, ZNF536, SPECC1L, TRA2B, IMPG2, SSH1, ZNF546, SEMA3A, SLC7A9, MACF1, CSGALNACT1, PTPN11, EMC1, ZNF585A, FAM163B, GSPT1, TNFSF4, SRP9, VSTM2A, KIAA1191, ZNF354B, METTL25, PSMA5, SLC25A4, GSPT2, ZNF37A, CHD1L, ZMYND11, NUTM2E, ACSL1, ZDHHC22, CPS1, GLDN, DMP1, UGT2B17, ASXL3
Column: mmc2.xlsx-HCoV-OC43-gene_name; mmc3.xlsx-HCoV-OC43-Targeted_genes
Caption: supplemental data - Table S2

Genes (6): ANO9, CDC42, KCNMA1, KMT2C, THBS3, ARIH1
Column: mmc1.xlsx-MERS-CoV-gene_name
Caption: supplemental data - Table S1

Paper: PMC8219292
